Paper: PMC9506397
Gene lists read by software from the paper's tables and supplementary files (Rummagene). Names were converted to human gene symbols, whatever the organism studied; row order is not kept.

Column: medicina-58-01287.nxml--Gene
Caption: [39,40]. Major characteristics of reverse cholesterol transport proteins and scavenger receptors are summarized in **Table 2**  Characteristics of key cholesterol efflux proteins in THP-1 macrophagesABCA1ABCG1Cholesterol 27-Hydroxylase(CYP27A1)CD36SRA1
Genes (6): ABCA1, ABCG1, CD36, CYP27A1, GAPDH, SRA1
